Paper: PMC11811132 (part 2 of 6)
Source: Rummagene, which extracts columns of genes from supplementary tables. Genes are given as human symbols even where the study used another organism, and not in the table's order.

Column: 41598_2025_89334_MOESM5_ESM.xlsx-SOX4-fromNode
Genes (1580): AASDHPPT ABAT ABCB11 ABCD2 ABCG1 ABCG4 ABLIM2 ABLIM3 ABR ACAP3 ACRV1 ACSL4 ACSL6 ACSM3 ACSS1 ACTL6B ACVR1B ACVR2A ACYP1 ADAM11 ADAM22 ADAM29 ADAM8 ADAMTS18 ADAMTS3 ADAP1 ADAP2 ADCK1 ADCY5 ADCYAP1R1 ADD2 ADGRA1 ADGRB1 ADGRB3 ADGRD1 ADGRG1 ADGRL1 ADGRV1 ADRA2A AFF3 AGAP1 AGAP2 AGAP3 AGBL3 AJM1 AK5 AKAP6 AKAP7 AKAP9 AKR1C1 AKR1C2 AKR1C4 ALDH5A1 ALDH8A1 ALDOB ALOX12B ALOXE3 AMER3 AMIGO1 AMN1 AMPH ANGPT4 ANK1 ANKEF1 ANKMY2 ANKRD12 ANKRD13B ANKRD13D ANKRD24 ANKRD29 ANKRD31 ANKRD34A ANKRD44 ANKRD46 ANKRD55 ANKRD6 ANKS1A ANO8 AOAH AOC2 AOC3 AP1G2 AP3B2 AP4S1 APBA1 APBA2 APBB1 APC APC2 APLP1 ARG2 ARHGAP20 ARHGAP33 ARHGAP35 ARHGAP36 ARHGAP39 ARHGAP44 ARHGDIG ARHGEF15 ARHGEF7 ARID3C ARID4A ARK2C ARL10 ARL6 ARMCX1 ARPP21 ARRB1 ASGR1 ASIC1 ASIC3 ASIC4 ASPDH ASPHD1 ASPHD2 ASPRV1 ASTN1 ASXL3 ATAT1 ATCAY ATF2 ATL1 ATOH7 ATP1A3 ATP1B1 ATP2B2 ATP2B3 ATP6V0E2 ATP6V1G2 ATP8A1 ATP8A2 ATP9A AUTS2 AVPR1A AVPR1B B3GALT1 B3GAT1 B3GNT4 B3GNT7 B4GALNT1 B4GALNT3 B4GALNT4 BACH2 BAIAP3 BASP1 BAZ2B BCL2L15 BEGAIN BEND4 BEND5 BEST4 BEX1 BEX2 BEX5 BICDL1 BIVM BLCAP BMERB1 BMP8B BRD10 BRF1 BRINP2 BRINP3 BRME1 BRSK1 BRSK2 BRWD1 BSN BTBD10 BTBD8 BTBD9 BTNL9 BTRC C11orf71 C11orf87 C12orf76 C15orf61 C15orf62 C16orf96 C17orf100 C17orf113 C17orf67 C1QL2 C1QTNF3 C1QTNF4 C1orf21 C20orf202 C20orf203 C20orf204 C22orf42 C2CD4A C2CD4C C2orf15 C2orf80 C3orf70 C4orf50 C6orf58 C8G CA10 CA12 CAB39 CAB39L CABP7 CABYR CACNA1B CACNA1E CACNA1H CACNA2D2 CACNA2D3 CACNB1 CACNB2 CACNB3 CACNB4 CACNG1 CACNG2 CACNG4 CACNG7 CADM2 CADPS CALM3 CALY CAMK1G CAMK2A CAMK2B CAMK2N2 CAMK4 CAMKK1 CAMKV CAMSAP1 CAMSAP2 CAMSAP3 CAPN14 CARMIL2 CARMIL3 CASK CASKIN1 CASTOR2 CASZ1 CATSPERB CATSPERG CBARP CBFA2T2 CBFA2T3 CBX8 CCDC112 CCDC136 CCDC154 CCDC177 CCDC183 CCDC184 CCDC185 CCDC28B CCDC85A CCDC88A CCDC92B CCKBR CCM2L CCNA1 CCNI CCNP CCSAP CD101 CD200 CD8A CDC42SE2 CDH10 CDH15 CDH18 CDH22 CDH23 CDHR1 CDHR2 CDHR3 CDK14 CDK5 CDK5R1 CDK5R2 CDKL2 CDKL5 CDKN1B CDKN2D CDS1 CDYL2 CEACAM19 CEBPA CELF3 CELF4 CELF5 CELF6 CELSR3 CEND1 CENPVL2 CEP15 CEP170 CEP97 CERS3 CERS6 CES4A CFAP97D1 CFTR CGREF1 CHADL CHCHD6 CHD2 CHD5 CHDH CHGA CHGB CHN2 CHRM2 CHRM3 CHRNA4 CHRNB2 CHST1 CITED1 CKLF-CMTM1 CKMT1A CKMT1B CLASP2 CLCN4 CLCN6 CLDN9 CLIC2 CLPB CLSTN3 CLVS1 CLVS2 CMIP CMYA5 CNGB1 CNKSR1 CNNM1 CNR1 CNRIP1 CNTN1 CNTN3 CNTN5 CNTNAP2 CNTNAP5 COL11A2 COL19A1 COL26A1 COL28A1 COL7A1 CORO1A COX18 COX6B2 CPEB3 CPLANE1 CPNE5 CPXM2 CR2 CRACD CREG2 CRHR1 CRMP1 CRTAC1 CRTC1 CRY2 CRYGA CSMD1 CSMD3 CSPG5 CSRNP2 CSRNP3 CTC1 CTIF CTNND2 CTSS CTTNBP2 CTU1 CTXN2 CTXN3 CXADR CXCL10 CXCR4 CXXC4 CYBB CYFIP2 CYP26B1 CYP2C8 CYP2D6 CYP2D7 CYP4A22 CYP4X1 CYP4Z1 CYRIA CYSRT1 DAAM1 DACH1 DACH2 DACT3 DCAF12L2 DCAF4L2 DCAF5 DCC DCDC2C DCLK2 DCLK3 DCTN4 DCX DDC DDX25 DENND5B DENND6B DGAT2 DGCR6 DGKB DGKD DGKE DGKG DGKI DHDH DHH DHRS13 DIPK1C DIRAS1 DIRAS2 DISP2 DLG2 DLG4 DLGAP1 DLGAP2 DLGAP3 DLK2 DLL4 DMRTC1B DMTN DMXL2 DNAH2 DNAI2 DNAJB5 DNAJC12 DNAJC18 DNAJC27 DNAJC5 DNAJC5G DNAJC6 DNASE1 DNASE1L2 DNER DNM1 DNM3 DOC2A DOC2B DOCK3 DOCK4 DOK4 DOK6 DOP1A DPF1 DPP10 DPY19L2 DPYSL2 DRD1 DRD2 DRD5 DRICH1 DRP2 DSCAM DTNB DTX1 DTX3 DTX4 DUSP19 DUSP26 DUSP8 DUSP9 DZIP1 DZIP3 EEF1A2 EEF1AKMT4-ECE2 EFCAB5 EFNA2 EFNA3 EFNB3 EFR3B EGF EHHADH EID2B EIF4E1B ELAPOR1 ELAVL2 ELAVL3 ELAVL4 ELF3 ELFN2 ELMO1 ELOVL2 ELOVL4 ELOVL7 ENC1 ENDOG ENDOV ENHO ENO2 EPB41L4B EPHA10 EPHA4 EPHA5 EPHA7 EPHA8 EPHB1 EPHB6 EPM2A EPM2AIP1 EPPK1 ERAS ERC2 ERFL ERICH5 ESRP1 ESRRG ETFB ETNK2 EVI5L EVL EVX2 EXD1 F12 FA2H FAAH FAAH2 FAIM2 FAM110B FAM117B FAM124A FAM131B FAM131C FAM133A FAM149A FAM163A FAM169A FAM171A2 FAM185A FAM194C FAM219A FAM222A FAM227A FAM228A FAM234B FAM241B FAXC FBLL1 FBN3 FBXL16 FBXL20 FBXO2 FBXO21 FBXO27 FBXO30 FBXO41 FBXW10 FBXW12 FCHO1 FCHSD2 FCRLB FEM1B FGD1 FGD2 FGD4 FGD5 FGF12 FGF13 FGF14 FGF17 FGF9 FHDC1 FIG4 FKBP1B FLRT1 FNBP1L FNDC10 FNDC5 FOXD4 FOXD4L1 FOXD4L4 FOXD4L5 FOXD4L6 FOXO6 FOXP2 FRAT1 FRMD3 FRMPD1 FRMPD4 FRRS1L FRS3 FRY FSCN3 FSD1 FSD1L FSD2 FSIP2 FSTL4 FSTL5 FUT1 FUT5 FUT7 FUT9 FXYD1 FXYD6 FXYD6-FXYD2 FXYD7 GAB2 GABBR1 GABBR2 GABRA2 GABRA4 GABRA5 GABRA6 GABRB1 GABRB3 GABRG1 GABRG2 GAD1 GALNT13 GALNT8 GALNT9 GALNTL6 GALR1 GAP43 GAREM2 GARIN5A GARNL3 GCNT3 GCSAML GDAP1 GDAP1L1 GDF9 GDI1 GDPD1 GDPD2 GFOD1 GFOD2 GFY GIT1 GJC2 GJD2 GK5 GKAP1 GLB1L3 GLIS1 GLRA1 GLRA2 GLRA3 GLRB GLS2 GMIP GNAI1 GNAL GNAO1 GNAQ GNAZ GNG13 GNG2 GNG3 GNG8 GOLGA6L2 GOLGA6L4 GOLGA7B GOLT1A GP1BB GP6 GPC2 GPHN GPLD1 GPM6A GPR137C GPR139 GPR149 GPR151 GPR153 GPR156 GPR173 GPR21 GPR22 GPR27 GPR35 GPR37L1 GPR45 GPR52 GPR61 GPR85 GPR88 GPRASP2 GPRIN1 GPRIN2 GPRIN3 GPSM1 GRAMD1B GREM2 GRIA2 GRIA4 GRID2 GRID2IP GRIK1 GRIK2 GRIN2B GRIN2D GRIN3A GRIP1 GRIP2 GRK1 GRK3 GRK4 GRM1 GRM2 GRM4 GRM5 GRM7 GSC2 GSTA4 GUCA1B GUCY1B1 GUCY2D GVQW3 HAP1 HAPLN2 HAPLN4 HCN2 HCN3 HCN4 HCRTR1 HCRTR2 HDAC4 HDGFL3 HEATR4 HEATR5B HECA HECTD4 HECW1 HECW2 HERC1 HERC3 HES4 HES5 HES6 HES7 HEXIM2 HGFAC HID1 HIF3A HINT3 HIP1R HK3 HMGCLL1 HOOK1 HOOK2 HPCAL1 HPCAL4 HPGD HRH3 HS3ST4 HS3ST5 HS6ST2 HSDL1 HSF4 HSF5 HSFX1 HSPA12A HTR1B HTR1E HTR2C HTR4 HTR5A HTR6 HYAL1 HYCC2 ICA1 ICA1L IDI2 IFIT5 IGFALS IGLON5 IGSF10 IGSF22 IGSF3 IL10RA IL1RAPL1 IL1RAPL2 IMPG2 INA INPP5J INSM1 INSR INSYN1 INSYN2A IPMK IQCE IQCN IQSEC1 IQSEC3 IRF5 IRF6 IRGQ IRS4 IRX1 IRX5 ITGA2B ITIH4 JAG2 JAK2 JAKMIP1 JAKMIP2 JAKMIP3 JPH3 JPH4 KALRN KANTR KAT6B KBTBD11 KBTBD6 KBTBD7 KCNA2 KCNA3 KCNAB1 KCNAB2 KCNB1 KCNB2 KCNC1 KCNC2 KCNC3 KCNC4 KCND2 KCNE2 KCNH2 KCNH4 KCNH5 KCNH6 KCNH7 KCNH8 KCNIP1 KCNIP4 KCNJ10 KCNJ11 KCNJ3 KCNJ9 KCNK3 KCNK4 KCNMB2 KCNMB4 KCNQ3 KCNS2 KCNV1 KCTD13 KCTD16 KCTD2 KCTD7 KCTD8 KEL KHDC3L KHK KIAA0408 KIAA0513 KIAA0930 KIAA1549L KIF1A KIF1B KIF21A KIF21B KIF26B KIF3A KIF3C KIF5A KIF5C KIFC2 KIRREL3 KIT KLC1 KLC3 KLF12 KLF15 KLHDC10 KLHL1 KLHL12 KLHL13 KLHL2 KLHL22 KLHL25 KLHL32 KLHL35 KLHL41 KLK14 KPNA5 KRABD2 KRT222 KRTAP5-9 KSR2 L1CAM L3MBTL1 LANCL2 LANCL3 LBH LEFTY1 LETM2 LGI3 LGI4 LHFPL4 LHFPL5 LHX1 LHX4 LHX5 LHX9 LIN7A LIN7B LINC02210-CRHR1 LINGO1 LINGO2 LMBR1 LMBR1L LMO1 LMO3 LMTK1 LMTK3 LNX1 LONRF3 LPA LPCAT4 LRATD1 LRCH2 LRFN1 LRFN2 LRFN4 LRFN5 LRIT3 LRP11 LRP3 LRRC24 LRRC26 LRRC37B LRRC49 LRRC4C LRRC56 LRRC66 LRRC73 LRRC8B LRRC8D LRRD1 LRRTM1 LRRTM2 LRRTM4 LRTM2 LSAMP LSM11 LUZP2 LVRN LYPD3 LYPD5 LYSMD1 LZTS3 M1AP MADD MAGEC3 MAGED4 MAGED4B MAGEE1 MAGEL2 MAL2 MANEAL MAP1B MAP2 MAP3K10 MAP3K21 MAP3K9 MAP6 MAP7D2 MAPK13 MAPK4 MAPK8 MAPK8IP1 MAPK8IP2 MAPK8IP3 MAPK9 MAPKBP1 MAPRE3 MAPT MARCHF1 MARCHF11 MARCHF4 MARK1 MARK4 MAST1 MAST2 MATCAP1 MATCAP2 MATK MATN1 MB21D2 MBLAC2 MC4R MCF2 MCF2L MCF2L2 MESP1 MFSD6 MGAM2 MGAT3 MGAT4A MGAT4C MGAT5 MGAT5B MIA MICU3 MINAR1 MINAR2 MISP MKRN1 MKRN3 MLLT11 MMD MMD2 MMP24 MOAP1 MORC3 MORN1 MORN4 MPP2 MPP3 MPPED2 MPV17L MRFAP1L1 MSANTD1 MSANTD3-TMEFF1 MSANTD4 MSS51 MT1M MTCL2 MTCL3 MTMR4 MTMR7 MTMR9 MTSS1 MTURN MTUS1 MTUS2 MUC13 MVB12B MYADML2 MYCBP2 MYH7 MYH7B MYO15A MYO16 MYO18B MYO5A MYO7A MYT1 MYT1L N4BP3 NAA30 NACAD NAIP NALF2 NANOS1 NANOS3 NAP1L2 NAP1L3 NAP1L5 NAPB NAPG NAT16 NAV3 NBEA NBPF20 NCAM1 NCAN NCR3LG1 NDST3 NDUFA5 NEB NECAP1 NEGR1 NEURL1 NEXMIF NFIB NFIL3 NGB NGEF NGRN NHLH2 NIPSNAP3B NKAIN1 NKAIN2 NKPD1 NLGN3 NLRP11 NLRP3 NMBR NMNAT2 NOD2 NOL4 NOVA1 NOVA2 NOXO1 NPAS3 NPBWR1 NPFFR2 NPIPB6 NPIPB7 NPIPB9 NPM2 NPTXR NR2E3 NREP NRG2 NRG3 NRN1 NRXN1 NRXN2 NRXN3 NSG1 NSG2 NT5C1A NT5M NTN3 NUDT10 NUDT11 NUDT3 NUTM2B NUTM2F NWD2 NXPH1 NXPH3 NYAP1 NYAP2 OC90 OCM OGDHL OLFM2 OLFM3 OLFM4 OMG ONECUT2 OPCML OPHN1 OPN1SW OPRL1 OPRM1 OR10Z1 OR13A1 OR1D2 OR1F1 OR52I1 ORC4 OTOA OTOF OTOL1 OTUD7A OVGP1 P2RX3 P2RX5 PABPC1L2A PABPC1L2B PABPC5 PACS2 PACSIN1 PAFAH1B1 PAG1 PAIP2B PAK3 PAK5 PAK6 PARD6A PARP6 PAX1 PBX1 PBX3 PBX4 PCBP4 PCDH10 PCDH11X PCDH11Y PCDH17 PCDHA2 PCDHA4 PCDHA8 PCDHB6 PCLO PCSK2 PCYT1B PDE4A PDE4C PDE4D PDE7B PDIA2 PDIK1L PDYN PDZD4 PDZD7 PDZD9 PDZRN4 PEG10 PELI3 PENK PFKFB1 PGM2L1 PHACTR1 PHACTR3 PHYHIP PIANP PICK1 PID1 PIK3R1 PIK3R3 PIP4K2B PIP5KL1 PITHD1 PITPNC1 PITPNM1 PIWIL2 PJA1 PKD1L1 PKHD1L1 PKIA PLA2G4B PLCH2 PLCL1 PLCL2 PLCXD2 PLD6 PLEKHA1 PLGLB1 PLIN1 PLIN4 PLK5 PLPP3 PLPPR1 PLPPR3 PLPPR5 PLXDC1 PLXNA4 PLXNC1 PMS2 PNCK PNLDC1 PNMA2 PNMA3 PNMA5 PNMA6A PNMA6F PNMA8A PNMA8B PNMA8C PNMT PNPLA5 PODXL2 POLB POU6F1 POU6F2 PPARGC1A PPFIA2 PPFIA3 PPM1J PPM1L PPP1R12B PPP1R13B PPP1R1A PPP1R26 PPP1R3F PPP2R2B PPP2R2C PPP2R3A PPP2R5B PPP3CB PRAM1 PRDM8 PRH1 PRICKLE4 PRKACB PRKAR1B PRKAR2B PRKCB PRKCE PRKCG PRKCZ PROC PROK1 PROM2 PRR18 PRR36 PRR4 PRR5-ARHGAP8 PRRT1 PRRT2 PRRT4 PRSS3 PRSS36 PSD PSD2 PSEN2 PTCH2 PTCHD1 PTGDR2 PTGES3L PTPN4 PTPN5 PTPRN PTPRN2 PTPRR PTPRS PURG PYDC1 PYGO1 PYY QRICH2 R3HDM2 RAB11FIP2 RAB11FIP4 RAB15 RAB26 RAB33A RAB39B RAB3A RAB3B RAB3C RAB40A RAB6B RAB6C RAB6D RAB9B RABEP1 RABGAP1L RAC3 RAD51AP2 RAD9B RADIL RADX RALGAPA1 RALGPS1 RALYL RAMP2 RANBP6 RAP1GAP RAP1GAP2 RAP2A RAPGEF1 RAPGEF4 RASA4 RASA4B RASAL1 RASAL3 RASD2 RASGEF1B RASGEF1C RASGRF1 RASGRP1 RASGRP2 RASSF10 RBFOX2 RBFOX3 RBM11 RBP4 RBP5 RBSN RCAN2 RDH12 RDH16 REEP1 RELL2 REM2 REV3L RFK RFPL2 RFX3 RGMA RGMB RGS17 RGS7 RGS7BP RGS8 RHBDL3 RHCG RHOT1 RHOU RIC3 RICTOR RIMBP2 RIMKLA RIMS1 RIMS2 RIMS3 RIMS4 RIPPLY2 RIT2 RLF RND1 RND2 RNF103-CHMP3 RNF112 RNF152 RNF157 RNF19B RNF208 RNF227 RNF39 ROBO2 RPAP2 RPP25 RPRD1A RPRM RPS6KA6 RPS6KL1 RSBN1 RSPH10B RTBDN RTL1 RTL9 RTN1 RTN4R RTN4RL1 RTP1 RTP5 RUFY3 RUNDC3A RUNDC3B RUNX1T1 RYR1 RYR2 SAMD10 SAMD12 SAMD14 SARM1 SATL1 SBF1 SBK1 SCAI SCAMP1 SCAMP5 SCAPER SCD5 SCG3 SCML4 SCN1A SCN2A SCN3A SCN3B SCN7A SCNN1B SCNN1G SCRT1 SCTR SDCBP2 SDR9C7 SEC11C SEC14L5 SEC31B SEC61A2 SEMA3F SEMA4A SEMA6B SEMA6C SEPTIN1 SEPTIN12 SEPTIN3 SEPTIN4 SEPTIN5 SEPTIN6 SERINC4 SERP2 SERPINF2 SERPINI2 SETBP1 SEZ6 SEZ6L2 SFMBT2 SFRP5 SFTPA2 SFTPD SGIP1 SGK2 SGSM1 SH2B2 SH2D3C SH2D4B SH2D5 SH3GL2 SH3GL3 SHANK1 SHANK2 SHANK3 SHD SHF SHISA7 SHISAL1 SHISAL2A SHROOM2 SHTN1 SIAH3 SIDT1 SIGLEC1 SLA2 SLC10A4 SLC10A5 SLC12A5 SLC12A6 SLC16A14 SLC17A6 SLC17A7 SLC17A8 SLC18B1 SLC1A1 SLC1A4 SLC22A1 SLC22A14 SLC22A7 SLC24A3 SLC24A4 SLC25A14 SLC25A25 SLC25A27 SLC25A36 SLC25A41 SLC27A2 SLC30A10 SLC32A1 SLC34A2 SLC35E2B SLC35F4 SLC35G5 SLC37A1 SLC45A2 SLC4A10 SLC4A3 SLC4A5 SLC4A8 SLC5A2 SLC5A7 SLC6A1 SLC6A11 SLC6A12 SLC6A15 SLC6A20 SLC6A7 SLC7A9 SLC8A2 SLC8A3 SLC9A6 SLC9B2 SLCO5A1 SLFNL1 SLIT1 SLITRK1 SLITRK2 SLITRK3 SLITRK4 SLITRK5 SLX4IP SMAP2 SMARCD3 SMIM10L2A SMIM10L2B SMIM13 SMIM17 SMIM18 SMIM32 SMIM38 SMIM45 SMIM8 SMPD3 SMYD1 SNAP25 SNAP91 SNCAIP SNCB SNCG SNPH SNX10 SNX22 SNX30 SNX32 SNX4 SOBP SOCS7 SOWAHA SOX14 SOX4 SPACDR SPATA31H1 SPMIP5 VMA22

Column: 41598_2025_89334_MOESM5_ESM.xlsx-SOX4-toNode
Genes (376): BLTP3B MYO18A SAXO5 SCAND3 SOX4 SP4 SPAG4 SPAST SPDEF SPDYE1 SPDYE16 SPDYE18 SPDYE8 SPIN1 SPIN3 SPINT1 SPINT2 SPIRE2 SPNS2 SPOCK3 SPPL2C SPTB SPTBN2 SPTBN4 SRCIN1 SRGAP3 SRPK3 SRRM3 SRRM4 SS18L1 SSBP2 SSTR1 SSTR2 ST18 ST3GAL5 ST3GAL6 ST6GAL2 ST8SIA1 ST8SIA2 ST8SIA3 ST8SIA6 STAT4 STAU2 STK31 STK32A STK32B STKLD1 STMN2 STMN3 STMN4 STOX2 STRC STRIP1 STUM STX1A STX1B STXBP1 STXBP5L STYK1 SULT4A1 SUSD4 SV2A SVOP SYCP2L SYN1 SYN2 SYN3 SYNGR1 SYNGR3 SYP SYT1 SYT13 SYT16 SYT3 SYT4 SYT5 SYT7 SYT9 TAB3 TAC1 TACR3 TAFA1 TAFA2 TAL1 TAOK3 TAS1R3 TAS2R4 TBC1D12 TBC1D14 TBC1D24 TBC1D30 TBC1D8 TBC1D9 TBCC TBX6 TCAP TCEAL2 TCEAL5 TCEAL6 TCEAL7 TCF20 TCHH TDRD6 TECTA TENM1 TENT4B TERF2IP TESK1 TFPI TFR2 TGM1 THAP2 THBS4 THSD7A TIGD3 TIGIT TLCD3B TLR10 TLR9 TM2D3 TMC2 TMCC2 TMCC3 TMEFF1 TMEFF2 TMEM130 TMEM139 TMEM143 TMEM145 TMEM14A TMEM150C TMEM151A TMEM151B TMEM161B TMEM179 TMEM196 TMEM229A TMEM240 TMEM266 TMEM271 TMEM272 TMEM35A TMEM63C TMEM74 TMEM74B TMEM91 TMOD2 TMTC4 TNKS TNNI1 TNR TNRC6C TNXB TOMM40L TPO TPTE2 TPTEP2-CSNK1E TRAPPC2 TRAPPC9 TRIM2 TRIM23 TRIM3 TRIM36 TRIM37 TRIM46 TRIM47 TRIM66 TRIM67 TRIM7 TRIM72 TRIM9 TRIO TRO TRPC5 TRPC7 TRPM3 TRPV1 TRPV6 TRUB1 TSHZ2 TSPAN13 TSPAN7 TSPOAP1 TSPYL4 TTBK1 TTBK2 TTC3 TTC39A TTC9 TTC9B TTN TTYH1 TTYH2 TUB TUBA1A TUBA8 TUBB2A TUBB2B TUBB3 TUBB4A TXNDC16 UBAP1L UBASH3B UBE2QL1 UBXN10 UBXN2B ULK2 UMODL1 UNC119 UNC13A UNC5A UNC5D UNC79 UNC80 UROC1 USP11 USP27X USP31 USP35 USP43 UTP14C VAMP2 VASH2 VAT1L VHL VHLL VMA21 VMO1 VPS33B VPS37D VPS9D1 VSNL1 VSTM2A VSTM2B VSTM2L VSX2 VWA5B2 VWC2 VWC2L WDR17 WDR37 WDR47 WDR7 WDR97 WEE2 WNK2 WNT10B WNT4 WNT7A WNT8A WSB2 XK XKR7 YBX2 YJEFN3 YPEL1 YWHAG YWHAH ZBTB44 ZBTB46 ZBTB6 ZBTB8B ZC2HC1A ZC3H12C ZC3H6 ZCCHC12 ZCCHC18 ZDHHC11B ZDHHC17 ZDHHC22 ZDHHC23 ZFP1 ZFP14 ZFP2 ZFP28 ZFP30 ZFP37 ZFP82 ZFR2 ZFYVE9 ZG16 ZGLP1 ZMIZ1 ZMIZ2 ZNF10 ZNF133 ZNF136 ZNF14 ZNF157 ZNF165 ZNF177 ZNF229 ZNF23 ZNF25 ZNF250 ZNF284 ZNF285 ZNF292 ZNF296 ZNF30 ZNF304 ZNF324 ZNF324B ZNF329 ZNF33A ZNF33B ZNF34 ZNF382 ZNF385B ZNF385C ZNF398 ZNF420 ZNF428 ZNF429 ZNF445 ZNF454 ZNF461 ZNF467 ZNF471 ZNF490 ZNF491 ZNF493 ZNF501 ZNF506 ZNF510 ZNF512 ZNF521 ZNF527 ZNF528 ZNF534 ZNF536 ZNF540 ZNF554 ZNF555 ZNF559-ZNF177 ZNF568 ZNF570 ZNF571 ZNF578 ZNF583 ZNF606 ZNF608 ZNF611 ZNF613 ZNF624 ZNF627 ZNF630 ZNF641 ZNF653 ZNF667 ZNF697 ZNF704 ZNF709 ZNF711 ZNF713 ZNF737 ZNF761 ZNF765 ZNF770 ZNF772 ZNF776 ZNF793 ZNF804B ZNF821 ZNF836 ZNF84 ZNF853 ZNF879 ZNF883 ZNRF1 ZNRF4 ZRANB1 ZSCAN23 ZSWIM5 ZXDB ZYG11B

Column: 41598_2025_89334_MOESM5_ESM.xlsx-SEMA3F-fromNode
Genes (1637): AASDHPPT ABAT ABCA10 ABCA9 ABCB11 ABCD2 ABCG1 ABCG4 ABCG8 ABLIM2 ABLIM3 ABR ACAP3 ACRV1 ACSL3 ACSL4 ACSL6 ACSM3 ACSS1 ACTL6B ACTN3 ACVR1B ACVR2A ACYP1 ADAM11 ADAM20 ADAM22 ADAM29 ADAM8 ADAMTS17 ADAMTS18 ADAMTS3 ADAMTS8 ADAP1 ADAP2 ADCK1 ADCY5 ADCYAP1 ADCYAP1R1 ADD2 ADGRA1 ADGRB1 ADGRB3 ADGRD1 ADGRG1 ADGRL1 ADGRL3 ADGRV1 ADH1B ADRA2A AFF2 AFF3 AGAP1 AGAP2 AGAP3 AGBL1 AGBL3 AGTPBP1 AHI1 AHSG AJM1 AK5 AKAP6 AKAP7 AKAP9 AKNAD1 AKR1C1 AKR1C2 AKR1C4 ALDH5A1 ALDH8A1 ALDOB ALK ALOX12B ALOXE3 AMER3 AMIGO1 AMN AMN1 AMPH AMY2A AMY2B ANGPT4 ANK1 ANKEF1 ANKMY2 ANKRD12 ANKRD13B ANKRD13D ANKRD24 ANKRD29 ANKRD31 ANKRD34A ANKRD34B ANKRD44 ANKRD46 ANKRD50 ANKRD55 ANKRD6 ANKRD9 ANKS1A ANO8 AOAH AOC2 AOC3 AP1G2 AP3B2 AP4S1 APBA1 APBA2 APBB1 APC APC2 APLP1 ARFGEF3 ARG2 ARHGAP20 ARHGAP33 ARHGAP35 ARHGAP36 ARHGAP39 ARHGAP44 ARHGDIG ARHGEF15 ARHGEF33 ARHGEF7 ARID3C ARID4A ARK2C ARL10 ARL6 ARMCX1 ARPP21 ARRB1 ASB4 ASGR1 ASIC1 ASIC3 ASIC4 ASMT ASPDH ASPHD1 ASPHD2 ASPRV1 ASTL ASTN1 ASXL3 ATAT1 ATCAY ATF2 ATG9B ATL1 ATOH7 ATP1A3 ATP1B1 ATP2B2 ATP2B3 ATP6V0E2 ATP6V1G2 ATP8A1 ATP8A2 ATP9A AUTS2 AVPR1A AVPR1B B3GALT1 B3GALT2 B3GAT1 B3GNT4 B3GNT7 B4GALNT1 B4GALNT3 B4GALNT4 BACH2 BAIAP3 BASP1 BAZ2B BCL2L15 BEGAIN BEND4 BEND5 BEST4 BEX1 BEX2 BEX5 BHLHE23 BICDL1 BIRC6 BIVM BLCAP BLTP1 BMERB1 BMP8B BPIFC BRD10 BRF1 BRINP2 BRINP3 BRME1 BRSK1 BRSK2 BRWD1 BSN BTBD10 BTBD8 BTBD9 BTNL9 BTRC C11orf71 C11orf87 C12orf76 C15orf61 C15orf62 C16orf96 C17orf100 C17orf113 C17orf67 C1QL2 C1QTNF3 C1QTNF4 C1orf21 C20orf202 C20orf203 C20orf204 C22orf42 C2CD4A C2CD4C C2orf15 C2orf80 C2orf92 C3orf70 C4orf50 C6orf58 C8G CA10 CA12 CAB39 CAB39L CABP7 CABYR CACNA1B CACNA1E CACNA1H CACNA2D1 CACNA2D2 CACNA2D3 CACNB1 CACNB2 CACNB3 CACNB4 CACNG1 CACNG2 CACNG4 CACNG7 CADM2 CADPS CADPS2 CALM3 CALY CAMK1G CAMK2A CAMK2B CAMK2N2 CAMK4 CAMKK1 CAMKV CAMSAP1 CAMSAP2 CAMSAP3 CAPN14 CARMIL2 CARMIL3 CASD1 CASK CASKIN1 CASTOR2 CASZ1 CATSPERB CATSPERG CATSPERZ CBARP CBFA2T2 CBFA2T3 CBX8 CCDC112 CCDC136 CCDC154 CCDC177 CCDC178 CCDC183 CCDC184 CCDC185 CCDC28B CCDC85A CCDC88A CCDC92B CCKBR CCM2L CCNA1 CCNI CCNP CCR6 CCSAP CD101 CD14 CD200 CD200R1 CD8A CDC42SE2 CDH10 CDH15 CDH18 CDH22 CDH23 CDH26 CDHR1 CDHR2 CDHR3 CDK14 CDK5 CDK5R1 CDK5R2 CDKL2 CDKL5 CDKN1B CDKN2D CDS1 CDYL2 CEACAM19 CEBPA CELF3 CELF4 CELF5 CELF6 CELSR3 CEND1 CENPVL2 CEP15 CEP170 CEP97 CERS3 CERS6 CES4A CFAP97D1 CFTR CGREF1 CHADL CHCHD6 CHD2 CHD5 CHD9 CHDH CHGA CHGB CHN2 CHRM2 CHRM3 CHRNA4 CHRNB2 CHRNB3 CHST1 CHST8 CITED1 CKLF-CMTM1 CKMT1A CKMT1B CLASP2 CLCN4 CLCN6 CLDN9 CLEC4A CLIC2 CLK4 CLPB CLSTN3 CLVS1 CLVS2 CMIP CMYA5 CNGB1 CNKSR1 CNKSR2 CNNM1 CNR1 CNRIP1 CNTN1 CNTN3 CNTN5 CNTNAP2 CNTNAP4 CNTNAP5 COCH COL11A2 COL19A1 COL26A1 COL28A1 COL7A1 CORO1A CORO2A COX18 COX6B2 COX8C CPEB3 CPLANE1 CPNE5 CPNE7 CPXM2 CR2 CRACD CRB3 CREG2 CRHR1 CRMP1 CRP CRTAC1 CRTC1 CRY2 CRYGA CSMD1 CSMD3 CSPG5 CSRNP2 CSRNP3 CTC1 CTIF CTNND2 CTSS CTTNBP2 CTU1 CTXN2 CTXN3 CXADR CXCL10 CXCR4 CXXC4 CYBB CYFIP2 CYP24A1 CYP26B1 CYP2C8 CYP2D6 CYP2D7 CYP4A22 CYP4X1 CYP4Z1 CYRIA CYSRT1 CYTIP DAAM1 DACH1 DACH2 DACT3 DBX1 DCAF12L2 DCAF4L2 DCAF5 DCC DCDC2C DCLK2 DCLK3 DCTN4 DCX DDC DDHD1 DDX25 DDX4 DDX6 DENND1B DENND1C DENND5B DENND6B DGAT2 DGCR6 DGKB DGKD DGKE DGKG DGKI DHDH DHH DHRS13 DIPK1C DIRAS1 DIRAS2 DISP2 DLG2 DLG4 DLGAP1 DLGAP2 DLGAP3 DLK2 DLL4 DMRTC1B DMTN DMXL2 DNAH10 DNAH2 DNAI2 DNAJB5 DNAJC12 DNAJC18 DNAJC27 DNAJC5 DNAJC5G DNAJC6 DNASE1 DNASE1L2 DNER DNM1 DNM3 DOC2A DOC2B DOCK3 DOCK4 DOK4 DOK6 DOP1A DPF1 DPP10 DPY19L2 DPYSL2 DRD1 DRD2 DRD5 DRICH1 DRP2 DSCAM DTNB DTX1 DTX3 DTX4 DUSP19 DUSP26 DUSP8 DUSP9 DYNAP DZIP1 DZIP3 EEF1A2 EEF1AKMT4-ECE2 EEIG2 EFCAB5 EFNA2 EFNA3 EFNB3 EFR3B EGF EHHADH EID2B EIF4E1B ELAPOR1 ELAVL2 ELAVL3 ELAVL4 ELF3 ELFN2 ELMO1 ELOVL2 ELOVL4 ELOVL7 EML5 ENC1 ENDOG ENDOV ENHO ENO2 EPB41L4B EPHA10 EPHA4 EPHA5 EPHA6 EPHA7 EPHA8 EPHB1 EPHB6 EPM2A EPM2AIP1 EPPK1 ERAS ERBB4 ERC2 ERFL ERICH5 ESRP1 ESRRG ETFB ETNK2 EVI5L EVL EVX1 EVX2 EXD1 F12 F2 F8A3 FA2H FAAH FAAH2 FAIM2 FAM110B FAM117B FAM124A FAM131B FAM131C FAM133A FAM149A FAM156B FAM163A FAM169A FAM171A2 FAM185A FAM194C FAM209A FAM219A FAM222A FAM227A FAM228A FAM234B FAM241B FAT4 FAXC FBLL1 FBN3 FBXL16 FBXL20 FBXO2 FBXO21 FBXO27 FBXO30 FBXO41 FBXW10 FBXW12 FCGBP FCHO1 FCHSD2 FCRLB FEM1B FETUB FGD1 FGD2 FGD4 FGD5 FGF12 FGF13 FGF14 FGF17 FGF9 FHDC1 FIG4 FKBP1B FLRT1 FNBP1L FNDC10 FNDC5 FNDC9 FOXD4 FOXD4L1 FOXD4L4 FOXD4L5 FOXD4L6 FOXO6 FOXP2 FRAT1 FRMD3 FRMPD1 FRMPD4 FRRS1L FRS3 FRY FSCN3 FSD1 FSD1L FSD2 FSIP2 FSTL4 FSTL5 FUT1 FUT5 FUT7 FUT9 FXYD1 FXYD6 FXYD6-FXYD2 FXYD7 GAB2 GABBR1 GABBR2 GABRA2 GABRA4 GABRA5 GABRA6 GABRB1 GABRB3 GABRG1 GABRG2 GAD1 GADL1 GALNT13 GALNT8 GALNT9 GALNTL6 GALR1 GAP43 GAREM2 GARIN1B GARIN2 GARIN5A GARNL3 GATD3 GBP6 GCH1 GCNA GCNT2 GCNT3 GCSAML GDAP1 GDAP1L1 GDF9 GDI1 GDPD1 GDPD2 GFOD1 GFOD2 GFY GIPC2 GIT1 GJC2 GJD2 GK5 GKAP1 GLB1L3 GLIS1 GLRA1 GLRA2 GLRA3 GLRB GLS2 GMIP GNA14 GNAI1 GNAL GNAO1 GNAQ GNAZ GNG13 GNG2 GNG3 GNG4 GNG8 GOLGA6A GOLGA6D GOLGA6L2 GOLGA6L4 GOLGA7B GOLT1A GP1BB GP6 GPATCH2 GPC2 GPC5 GPHN GPHRB GPLD1 GPM6A GPR137C GPR139 GPR149 GPR151 GPR153 GPR156 GPR173 GPR21 GPR22 GPR27 GPR35 GPR37L1 GPR45 GPR52 GPR61 GPR85 GPR88 GPRASP2 GPRIN1 GPRIN2 GPRIN3 GPSM1 GRAMD1B GREM2 GRHL1 GRIA2 GRIA4 GRID2 GRID2IP GRIK1 GRIK2 GRIN2B GRIN2D GRIN3A GRIP1 GRIP2 GRK1 GRK3 GRK4 GRK7 GRM1 GRM2 GRM4 GRM5 GRM7 GSC2 GSTA4 GUCA1B GUCY1A2 GUCY1B1 GUCY2D GVQW3 GZMM H2AC25 HAP1 HAPLN2 HAPLN4 HAVCR2 HCN2 HCN3 HCN4 HCRTR1 HCRTR2 HDAC4 HDGFL3 HEATR4 HEATR5B HECA HECTD4 HECW1 HECW2 HERC1 HERC3 HES2 HES4 HES5 HES6 HES7 HEXIM2 HGFAC HHLA1 HID1 HIF3A HINT3 HIP1R HK3 HMGCLL1 HOMER1 HOOK1 HOOK2 HOXD3 HPCAL1 HPCAL4 HPGD HRH3 HS3ST4 HS3ST5 HS6ST2 HSDL1 HSF4 HSF5 HSFX1 HSFY1 HSPA12A HTR1B HTR1E HTR2C HTR4 HTR5A HTR6 HYAL1 HYCC2 ICA1 ICA1L IDI2 IFIT5 IFNLR1 IGFALS IGLON5 IGSF10 IGSF22 IGSF3 IL10RA IL17RB IL1RAPL1 IL1RAPL2 IMPG1 IMPG2 INA INO80D INPP5J INSM1 INSR INSYN1 INSYN2A IPMK IQCE IQCN IQSEC1 IQSEC3 IRF5 IRF6 IRGQ IRS4 IRX1 IRX5 IRX6 ITGA2B ITIH4 JAG2 JAK2 JAKMIP1 JAKMIP2 JAKMIP3 JPH3 JPH4 KALRN KANTR KAT6B KBTBD11 KBTBD6 KBTBD7 KCNA2 KCNA3 KCNAB1 KCNAB2 KCNB1 KCNB2 KCNC1 KCNC2 KCNC3 KCNC4 KCND2 KCNE2 KCNH2 KCNH4 KCNH5 KCNH6 KCNH7 KCNH8 KCNIP1 KCNIP4 KCNJ10 KCNJ11 KCNJ3 KCNJ9 KCNK1 KCNK12 KCNK3 KCNK4 KCNK7 KCNK9 KCNMB2 KCNMB4 KCNQ3 KCNS2 KCNV1 KCTD13 KCTD16 KCTD2 KCTD7 KCTD8 KEL KHDC3L KHDRBS2 KHK KIAA0408 KIAA0513 KIAA0825 KIAA0930 KIAA1328 KIAA1549L KIF1A KIF1B KIF21A KIF21B KIF26B KIF3A KIF3C KIF5A KIF5C KIFC2 KIRREL3 KIT KLC1 KLC3 KLF12 KLF15 KLHDC10 KLHL1 KLHL12 KLHL13 KLHL15 KLHL2 KLHL22 KLHL25 KLHL32 KLHL35 KLHL41 KLK14 KLKB1 KPNA5 KRABD2 KRT222 KRTAP5-9 KSR2 L1CAM L3MBTL1 LANCL2 LANCL3 LBH LEFTY1 LETM2 LGI3 LGI4 LHFPL4 LHFPL5 LHX1 LHX4 LHX5 LHX9 LIN7A LIN7B LINC02210-CRHR1 LINGO1 LINGO2 LIPM LMBR1 LMBR1L LMO1 LMO3 LMTK1 LMTK3 LNX1 LOC102724197 LONRF2 LONRF3 LPA LPCAT4 LRATD1 LRCH2 LRFN1 LRFN2 LRFN4 LRFN5 LRIT3 LRP11 LRP2 LRP3 LRRC24 LRRC26 LRRC37B LRRC49 LRRC4C LRRC56 LRRC63 LRRC66 LRRC73 LRRC75A LRRC8B LRRC8D LRRD1 LRRK2 LRRN4 LRRTM1 LRRTM2 LRRTM4 LRTM2 LSAMP LSM11 LSMEM1 LUZP2 LVRN LYPD3 LYPD5 LYSMD1 LZTS3 M1AP MACC1 MADD MAGEA9B MAGEC3 MAGED4 MAGED4B MAGEE1 MAGEL2 MAL2 MANEAL MANSC4 MAP1B MAP2 MAP3K10 MAP3K21 MAP3K9 MAP6 MAP7D2 MAPK13 MAPK4 MAPK8 MAPK8IP1 MAPK8IP2 MAPK8IP3 MAPK9 MAPKBP1 MAPRE3 MAPT MARCHF1 MARCHF11 MARCHF4 MARK1 MARK4 MAST1 MAST2 MATCAP1 MATCAP2 MATK MATN1 MB21D2 MBLAC2 MC4R MCF2 MCF2L MCF2L2 MDGA2 MESP1 MFSD6 MGAM2 MGAT3 MGAT4A MGAT4C MGAT5 MGAT5B MIA MICU3 MINAR1 MINAR2 MISP MKRN1 MKRN3 MLLT11 MMD MMD2 MMP24 MOAP1 MOGAT2 MORC3 MORN1 MORN4 MPP2 MPP3 MPPED2 MPV17L MRFAP1L1 MSANTD1 MSANTD3-TMEFF1 MSANTD4 MSMO1 MSS51 MT1M MTMR4 MTMR7 MTMR9 MTSS1 MTURN MTUS1 MTUS2 MUC13 MUC19 MVB12B MYADML2 MYBPC2 MYCBP2 MYH7 MYH7B MYO15A MYO16 MYO18B MYO5A MYO7A MYT1 MYT1L N4BP3 NAA30 NACAD NAIP NALF2 NANOS1 NANOS3 NAP1L2 NAP1L3 NAP1L5 NAPB NAPG NAPSA NAT16 NAV3 NBEA NBPF20 NCAM1 NCAM2 NCAN NCR3LG1 NDST3 NDST4 NDUFA5 NDUFAF6 NEB NECAP1 NEGR1 NEURL1 NEXMIF NFIL3 NGB NGEF NGRN NHLH2 NIPAL1 NIPSNAP3B NKAIN1 NKAIN2 NKPD1 NLGN3 NLRP11 NLRP3 NMBR NMNAT2 NMUR1 NOD2 NOL4 NOVA1 NOVA2 NOXO1 NPAS3 NPAS4 NPBWR1 NPFFR2 NPIPB6 NPIPB7 NPIPB9 NPM2 NPTX1 NPTXR NR2E3 NREP NRG2 NRG3 NRN1 NRXN1 NRXN2 NRXN3 NSG1 NSG2 NT5C1A NT5M NTN3 NUDT10 NUDT11 NUDT3 NUTM2B NUTM2F NWD2 NXPH1 NXPH3 NYAP1 NYAP2 OC90 OCM OGDHL OIT3 OLFM2 OLFM3 OLFM4 OMG ONECUT2 OPA1 OPCML OPHN1 OPN1SW OPRL1 OPRM1 OR10H1 OR10Z1 OR13A1 OR1D2 OR1F1 OR2AG2 OR52I1 ORC4 OTOA OTOF OTOL1 OTUD7A OVGP1 OVOL1 P2RX3 P2RX5 PABPC1L2A PABPC1L2B PABPC5 PABPN1L PACS2 PACSIN1 PAFAH1B1 PAG1 PAIP2B PAK3 PAK5 PAK6 PANK3 PARD6A PARP6 PAX1 PBX1 PBX3 PBX4 PCBP4 PCDH10 PCDH11X PCDH11Y PCDH17 PCDH7 PCDH9 PCDHA2 PCDHA4 PCDHA7 PCDHA8 PCDHB6 PCLO PCSK1 PCSK2 PCYT1B PDE10A PDE4A PDE4C PDE4D PDE7B PDIA2 PDIK1L PDYN PDZD4 PDZD7 PDZD9 PDZRN4 PEG10 PELI3 PENK PERM1 PFKFB1 PGM2L1 PHACTR1 PHACTR3 PHYHIP PIANP PICK1 PID1 PIGX PIK3R1 PIK3R3 PIP4K2B PIP5KL1 PITHD1 PITPNC1 PITPNM1 PIWIL2 PJA1 PKD1L1 PKHD1L1 PKIA PKLR PKP3 PLA2G4B PLCH2 PLCL1 PLCL2 PLCXD2 PLD6 PLEKHA1 PLGLB1 PLIN1 PLIN4 PLK5 PLPP3 PLPPR1 PLPPR3 PLPPR5 PLXDC1 PLXNA4 PLXNC1 PMS2 PNCK PNLDC1 PNMA2 PNMA3 PNMA5 PNMA6A PNMA6F PNMA8A PNMA8B PNMA8C PNMT PNPLA1 PNPLA5 PODXL2 POLB POU3F1 POU4F3 POU6F1 POU6F2 PPARGC1A PPFIA2 PPFIA3 PPM1J PPM1L PPP1R12B PPP1R13B PPP1R1A PPP1R26 PPP1R3A PPP1R3F PPP1R9A PPP2R2B PPP2R2C PPP2R3A PPP2R5B PPP3CB PRAM1 PRDM8 PRH1 PRICKLE4 PRKACB PRKAR1B PRKAR2B PRKCB PRKCE PRKCG PRKCZ PROC PROK1 PROM2 PRR18 PRR36 PRR4 PRR5-ARHGAP8 PRRT1 PRRT2 PRRT4 PRSS3 PRSS36 PRSS8 PSD PSD2 PSEN2 PTCH2 PTCHD1 PTGDR2 PTGES3L PTPN4 PTPN5 PTPRN PTPRN2 PTPRR PTPRS PTS PURG PYDC1 PYGO1 PYY QRICH2 R3HDM2 RAB11FIP2 RAB11FIP4 RAB15 RAB25 RAB26 RAB33A RAB39B RAB3A RAB3B RAB3C RAB40A RAB6B RAB6C RAB6D RAB9B RABEP1 RABGAP1L RAC3 RAD51AP2 RAD9B RADIL RADX RALGAPA1 RALGPS1 RALYL RAMP2 RANBP6 RAP1GAP RAP1GAP2 RAP2A RAPGEF1 RAPGEF4 RASA4 RASA4B RASAL1 RASAL3 RASD2 RASGEF1B RASGEF1C RASGRF1 RASGRP1 RASGRP2 RASSF10 RBFOX2 RBFOX3 RBM11 RBM44 RBP4 RBP5 RBSN RCAN2 RCBTB2 RDH12 RDH16 REEP1 RELL2 REM2 REPS2 REV3L RFK RFPL2 RFPL3 RFX3 RGMA RGMB RGPD2 RGPD3 RGPD8 RGS17 RGS7 RGS7BP RGS8 RGS9BP RHBDL3 RHCG RHOT1 RHOU RIC3 RICTOR RIMBP2 RIMKLA RIMS1 RIMS2 RIMS3 RIMS4 RIPPLY2 RIT2 RLF RND1 RND2 RND3 RNF103-CHMP3 RNF112 RNF152 RNF157 RNF19B RNF208 RNF227 RNF39 ROBO1 ROBO2 RPAP2 RPP25 RPRD1A RPRM RPS6KA6 RPS6KL1 RSBN1 RSPH10B RTBDN RTL1 RTL9 RTN1 RTN4R RTN4RL1 RTN4RL2 RTP1 RTP5 RUBCNL RUFY3 RUNDC3A RUNDC3B RUNX1T1 RYR1 RYR2 RYR3 SAMD10 SAMD12 SAMD14 SARM1 SATL1 SBF1 SBK1 SCAI SCAMP1 SCAMP5 SCAPER SCD5 SCG2 SCG3 SCML4 SCN1A SCN2A SCN3A SCN3B SCN4A SCN7A SCNN1B SCNN1G SCRT1 SCTR SDCBP2 SDR16C5 SDR9C7 SEC11C SEC14L5 SEC31B SEC61A2 SEMA3F SMIM45 SPACDR SPATA31H1 SPMIP5 VMA22

Column: 41598_2025_89334_MOESM5_ESM.xlsx-SEMA3F-toNode
Genes (576): BLTP3B MTCL2 MTCL3 MYO18A SAXO5 SCAND3 SEMA3F SEMA4A SEMA6B SEMA6C SEPTIN1 SEPTIN12 SEPTIN3 SEPTIN4 SEPTIN5 SEPTIN6 SERINC4 SERP2 SERPINF2 SERPINI1 SERPINI2 SERTM2 SETBP1 SEZ6 SEZ6L2 SFMBT2 SFRP5 SFTPA2 SFTPD SGCZ SGIP1 SGK2 SGSM1 SH2B2 SH2D3C SH2D4B SH2D5 SH3GL2 SH3GL3 SHANK1 SHANK2 SHANK3 SHD SHF SHISA7 SHISAL1 SHISAL2A SHROOM2 SHTN1 SIAH3 SIDT1 SIGLEC1 SLA2 SLC10A4 SLC10A5 SLC12A1 SLC12A5 SLC12A6 SLC16A14 SLC17A6 SLC17A7 SLC17A8 SLC18B1 SLC1A1 SLC1A4 SLC22A1 SLC22A13 SLC22A14 SLC22A7 SLC24A3 SLC25A14 SLC25A25 SLC25A27 SLC25A36 SLC25A41 SLC27A2 SLC2A13 SLC30A10 SLC32A1 SLC34A2 SLC35E2B SLC35F1 SLC35F4 SLC35G5 SLC37A1 SLC39A2 SLC39A4 SLC45A2 SLC4A10 SLC4A3 SLC4A5 SLC4A8 SLC5A11 SLC5A2 SLC5A7 SLC6A1 SLC6A11 SLC6A12 SLC6A15 SLC6A20 SLC6A7 SLC7A14 SLC7A4 SLC7A9 SLC8A2 SLC8A3 SLC9A6 SLC9B1 SLC9B2 SLCO5A1 SLFNL1 SLIT1 SLITRK1 SLITRK2 SLITRK3 SLITRK4 SLITRK5 SLX4IP SMAP2 SMARCD3 SMIM10L2A SMIM10L2B SMIM13 SMIM17 SMIM18 SMIM32 SMIM38 SMIM8 SMPD3 SMYD1 SNAP25 SNAP91 SNCAIP SNCB SNCG SNORC SNPH SNX10 SNX22 SNX30 SNX32 SNX4 SOBP SOCS7 SOWAHA SOWAHD SOX14 SOX4 SP4 SP7 SPAG4 SPAST SPATA25 SPDEF SPDYE1 SPDYE16 SPDYE18 SPDYE2 SPDYE8 SPIN1 SPIN3 SPINT1 SPINT2 SPIRE2 SPNS2 SPOCK3 SPPL2C SPTB SPTBN2 SPTBN4 SRCIN1 SRGAP3 SRPK3 SRRM3 SRRM4 SRSF12 SS18L1 SSBP2 SSTR1 SSTR2 SSTR3 ST18 ST20-MTHFS ST3GAL5 ST3GAL6 ST6GAL2 ST8SIA1 ST8SIA2 ST8SIA3 ST8SIA6 STAT4 STAU2 STC1 STH STK31 STK32A STK32B STKLD1 STMN2 STMN3 STMN4 STOX2 STRBP STRC STRIP1 STUM STX1A STX1B STXBP1 STXBP5L STYK1 SULT4A1 SUSD4 SV2A SV2B SVOP SYCP2L SYN1 SYN2 SYN3 SYNGR1 SYNGR3 SYP SYT1 SYT13 SYT16 SYT2 SYT3 SYT4 SYT5 SYT7 SYT9 TAB3 TAC1 TACR3 TAFA1 TAFA2 TAFA4 TAGLN3 TAL1 TAOK3 TAS1R3 TAS2R14 TAS2R4 TAS2R5 TBC1D12 TBC1D14 TBC1D24 TBC1D30 TBC1D8 TBC1D9 TBCC TBX6 TCAP TCEAL2 TCEAL5 TCEAL6 TCEAL7 TCF20 TCHH TDRD12 TDRD6 TECTA TECTB TENM1 TENT4B TERF2IP TESK1 TEX38 TFPI TFR2 TGM1 THAP2 THBS4 THSD7A TIGD3 TIGIT TLCD3B TLR10 TLR9 TLX1 TM2D3 TMC2 TMCC2 TMCC3 TMEFF1 TMEFF2 TMEM130 TMEM139 TMEM143 TMEM145 TMEM14A TMEM150C TMEM151A TMEM151B TMEM161B TMEM170B TMEM179 TMEM191C TMEM196 TMEM229A TMEM240 TMEM266 TMEM271 TMEM272 TMEM35A TMEM63C TMEM74 TMEM74B TMEM91 TMOD2 TMTC4 TNKS TNNI1 TNR TNRC6C TNXB TOMM40L TPO TPTE2 TPTEP2-CSNK1E TRAPPC2 TRAPPC3L TRAPPC9 TRIM2 TRIM23 TRIM3 TRIM36 TRIM37 TRIM46 TRIM47 TRIM49 TRIM66 TRIM67 TRIM7 TRIM72 TRIM9 TRIO TRMT9B TRO TRPC5 TRPC7 TRPM2 TRPM3 TRPM6 TRPV1 TRPV6 TRUB1 TSHZ2 TSPAN13 TSPAN7 TSPOAP1 TSPYL4 TTBK1 TTBK2 TTC3 TTC39A TTC9 TTC9B TTLL13 TTN TTYH1 TTYH2 TUB TUBA1A TUBA8 TUBB2A TUBB2B TUBB3 TUBB4A TXNDC16 UBAP1L UBASH3B UBE2QL1 UBXN10 UBXN2B ULK2 UMODL1 UNC119 UNC13A UNC5A UNC5D UNC79 UNC80 UROC1 USH1G USP11 USP27X USP31 USP35 USP43 USP6 UTP14C VAMP2 VASH2 VAT1L VCX VHL VHLL VMA21 VMO1 VPS33B VPS37D VPS50 VPS9D1 VSNL1 VSTM2A VSTM2B VSTM2L VSX1 VSX2 VWA5B2 VWC2 VWC2L WDR17 WDR37 WDR47 WDR7 WDR97 WEE2 WFDC5 WNK2 WNK3 WNT10B WNT4 WNT7A WNT8A WSB2 XK XKR4 XKR7 YBX2 YJEFN3 YPEL1 YWHAG YWHAH ZBTB11 ZBTB3 ZBTB44 ZBTB46 ZBTB6 ZBTB8B ZC2HC1A ZC3H12C ZC3H6 ZCCHC12 ZCCHC18 ZDHHC11B ZDHHC17 ZDHHC21 ZDHHC22 ZDHHC23 ZFP1 ZFP14 ZFP2 ZFP28 ZFP30 ZFP37 ZFP69 ZFP82 ZFR2 ZFYVE9 ZG16 ZGLP1 ZMIZ1 ZMIZ2 ZNF10 ZNF112 ZNF133 ZNF136 ZNF14 ZNF157 ZNF165 ZNF177 ZNF189 ZNF229 ZNF23 ZNF25 ZNF250 ZNF283 ZNF284 ZNF285 ZNF292 ZNF296 ZNF30 ZNF304 ZNF324 ZNF324B ZNF329 ZNF33A ZNF33B ZNF34 ZNF347 ZNF382 ZNF385B ZNF385C ZNF397 ZNF398 ZNF417 ZNF418 ZNF420 ZNF428 ZNF429 ZNF445 ZNF454 ZNF461 ZNF467 ZNF471 ZNF490 ZNF491 ZNF492 ZNF493 ZNF501 ZNF506 ZNF510 ZNF512 ZNF521 ZNF527 ZNF528 ZNF534 ZNF536 ZNF540 ZNF546 ZNF547 ZNF554 ZNF555 ZNF559-ZNF177 ZNF568 ZNF570 ZNF571 ZNF578 ZNF583 ZNF606 ZNF608 ZNF611 ZNF613 ZNF624 ZNF627 ZNF630 ZNF641 ZNF644 ZNF653 ZNF667 ZNF675 ZNF697 ZNF704 ZNF709 ZNF711 ZNF713 ZNF737 ZNF761 ZNF765 ZNF770 ZNF771 ZNF772 ZNF776 ZNF782 ZNF793 ZNF8 ZNF804B ZNF821 ZNF835 ZNF836 ZNF84 ZNF845 ZNF853 ZNF879 ZNF883 ZNRF1 ZNRF4 ZRANB1 ZSCAN23 ZSWIM2 ZSWIM5 ZXDB ZYG11B
